Source: Rummagene, which extracts columns of genes from supplementary tables. Genes are given as human symbols even where the study used another organism, and not in the table's order.

Genes (8): BACE1, APH1B, PSEN1, PSEN2, GAPDH, APH1A, PSENEN, BACE2
Column: v1.xml-Table_1-Target_Gene

Paper: PMC3557588
